Gene lists read by software from the paper's tables and supplementary files (Rummagene). Names were converted to human gene symbols, whatever the organism studied; row order is not kept.

Genes (13): ACTA2, CNN1, CSRP1, IRAG1, MYH11, MYL9, MYLK, PDE5A, PDLIM3, SORBS2, SYNM, TAGLN, TPM2
Column: cancers-14-02024.nxml--Gene
Caption: proteins predominantly expressed by cells of stromal lineages, according to publicly available databases (proteinatlas.com) (**Table 1**)  Most abundant stromal-lineage-associated proteins upregulated in TASCs versus MASCsTPM2CNN1ACTA2TAGLNMYL9SYNMMRVI1CSRP1MYLKSORBS2MYH11PDLIM3PDE5A

Paper: PMC9025001
